Source: Rummagene, which extracts columns of genes from supplementary tables. Genes are given as human symbols even where the study used another organism, and not in the table's order.

Genes (46): C3 CALU CCN1 CDH2 CKAP4 CSF1 DHCR7 DNAJC3 EIF4A2 FASN FDFT1 FKBP14 HDGF HERC5 HMGCR HMGCS1 HSP90B1 HSPA1A HSPA2 HSPA5 HYOU1 IFIT1 IFIT2 IFIT3 IFIT5 IFITM1 ISG15 LAMB1 LGALS1 MELTF MVK MX1 MX2 MYDGF NUP153 OAS1 P4HB SCD SP1 SQLE STAT1 TM7SF2 TRIM14 TUBA1C TUBB2A TUBB4B
Column: cells-14-00949.nxml-Table_1-Protein

Paper: PMC12249187
